Paper: PMC12071611
Source: Rummagene, which extracts columns of genes from supplementary tables. Genes are given as human symbols even where the study used another organism, and not in the table's order.

Column: foods-14-01558.nxml-Table_6-Receptor
Genes (5): OR1A1, OR1D2, OR1G1, OR2W1, OR52D1
